Paper: PMC6446018
Source: Rummagene, which extracts columns of genes from supplementary tables. Genes are given as human symbols even where the study used another organism, and not in the table's order.

Column: main.nxml--Gene-based_test
Caption: products, Omalizumab which targets MS4A2 gene products and Baricitinib/Fostamatinib/Leflunomide which targets PTK2B gene products (**Table 3**)  Genes strongly associated with late-onset Alzheimer's disease with products targeted by existing drugsaHBEGFHLA-DQA1HLA-DRB1EPHA1CLUPTK2BMS4A2ACEAPOECD33APP
Genes (12): APOE, CR1, MS4A6A, CLU, SORL1, PICALM, CD2AP, ABCA7, EPHA1, CD33, PTK2B, BIN1

Column: main.nxml--Unnamed_5
Genes (31): APOC2, EXOC3L2, BCL3, CEACAM19, IGSF23, NECTIN2, MS4A4A, MEIOSIN, MS4A6E, CBLC, NKPD1, ARHGAP45, BLOC1S3, HBEGF, CR1L, PVR, CLPTM1, CEACAM16, CLASRP, PPP1R37, MS4A4E, GEMIN7, APOC1, TOMM40, HLA-DQA1, FBXO46, APOC4, RELB, MS4A2, TRAPPC6A, BCAM

Column: main.nxml--Unnamed_8
Genes (14): PLD3, TREM2, INPP5D, FERMT2, NME8, ACE, CASS4, APP, MEF2C, CELF1, TREML2, ZCWPW1, DSG2, TRIP4

Column: main.nxml--Target_Gene
Genes (11): HLA-DRB1, EPHA1, CD33, APOE, HLA-DQA1, MS4A2, HBEGF, PTK2B, CLU, APP, ACE
